Paper: PMC7484588
Gene lists read by software from the paper's tables and supplementary files (Rummagene). Names were converted to human gene symbols, whatever the organism studied; row order is not kept.

Column: TBSD_0_1802347.nxml--Compound
Genes (8): C4A C6 C2 C9 C3 C7 C5 C12orf57

Column: TBSD_0_1802347.nxml--Compounds_interact_with_Mpro
Genes (6): C6 C4A C5 C9 C12orf57 C2
